Paper: PMC11909430
Source: Rummagene, which extracts columns of genes from supplementary tables. Genes are given as human symbols even where the study used another organism, and not in the table's order.

Column: BLOODA_ADV-2024-014490-mmc1.pdf-7-NPM1
Genes (32): KRAS, NOTCH1, SRSF2, CBLB, HRAS, CBL, ETV6, GATA2, DNMT3A, TET2, BCORL1, KDM6A, EZH2, CSF3R, BCOR, TP53, PHF6, SMC1A, SMC3, PTPN11, FBXW7, SF3B1, RUNX1, WT1, IDH2, RAD21, MPL, KIT, NRAS, IDH1, U2AF1, STAG2

Column: BLOODA_ADV-2024-014490-mmc1.pdf-8-NPM1_MRD
Genes (28): BRAF, IDH1, RAD21, EZH2, TET2, ZRSR2, ETV6, TP53, SF3B1, SETBP1, SMC1A, DNMT3A, KIT, BCORL1, PHF6, NRAS, SRSF2, KRAS, CUX1, SMC3, CBL, GATA2, NPM1, CSF3R, STAG2, IDH2, WT1, PTPN11
